Gene lists read by software from the paper's tables and supplementary files (Rummagene). Names were converted to human gene symbols, whatever the organism studied; row order is not kept.

Genes (105): ANXA1, BTG2, CCNL1, CD69, CD81, CD83, CHMP1B, CLEC2B, CTNNB1, CYCS, DUSP1, EEF1A1, FAU, FOS, FOSB, GNLY, H1-10, HNRNPH1, HSP90AA1, HSPE1, ICOS, IER5, IFRD1, IGLL5, IL7R, ITM2B, JCHAIN, JUN, JUNB, JUND, MAFF, NAP1L1, NR4A1, NR4A2, OST4, PABPC1, PNRC1, PRMT9, PTMA, RGS1, RHOB, RPL11, RPL13, RPL14, RPL21, RPL22, RPL22L1, RPL23A, RPL24, RPL26, RPL27, RPL27A, RPL28, RPL29, RPL30, RPL31, RPL32, RPL35A, RPL36, RPL36A, RPL37, RPL37A, RPL38, RPL4, RPL41, RPL7, RPL9, RPLP1, RPLP2, RPS11, RPS12, RPS14, RPS15, RPS15A, RPS16, RPS18, RPS19, RPS2, RPS20, RPS21, RPS23, RPS24, RPS25, RPS26, RPS27, RPS27A, RPS28, RPS29, RPS4X, RPS7, SPINK2, SPRY1, SRSF5, TIPARP, TMSB10, TMSB4X, TNFAIP3, TPT1, TSC22D3, UBB, UBC, UQCRB, VIM, ZFP36, ZNF331
Column: mmc2.xlsx-Table_S4-Table_S4_Genes_upregulated_in_the_MOST_and_LEAST_inflamed_clusters_related_to_Figure_5
Caption: upregulated in the most inflamed cells with 35 genes being shared among the clusters (**Table S4**)  Table S4. Genes upregulated in the most and least inflamed clusters, related to Figure 5

Genes (118): ACTB, ACTG1, ACTN1, ACTR3, AIF1, ANXA6, ARHGAP45, ARHGEF1, ARPC5, BTG2, CAP1, CCNI, CCR7, CD164, CD44, CD69, CMPK1, CORO1A, COTL1, CREM, CRIP1, CSDE1, CXCR4, DDX5, DENND2D, DNAJA1, DNAJB1, DUSP1, EEF1A1, EEF2, EIF1, EIF3D, EIF3E, EIF3L, EIF4A2, EIF4B, EIF4G2, EVI2A, FOS, FOSB, FTH1, GADD45B, GIMAP4, GPSM3, H3-3B, HLA-B, HLA-E, HNRNPA0, HNRNPA1, HNRNPDL, HSP90AA1, HSPA8, IGLL5, IL16, ITGB2, JCHAIN, JUN, JUNB, LAPTM5, LAT, LCK, LDHB, LDLRAP1, LEF1, NBEAL1, NDFIP1, NOP53, NPM1, NR4A2, PABPC1, PPP1R15A, PTGER4, PTMA, RBM3, RGCC, RGS1, RHOH, RNPS1, RPL10, RPL10A, RPL17, RPL3, RPL34, RPL39, RPL4, RPL41, RPL7, RPLP0, RPLP1, RPLP2, RPS15, RPS2, RPS26, RPS27, RPS28, RPS3A, RPS4Y1, RPS5, RPS6, RPSA2, RSL1D1, SARAF, SELENOK, SELL, SLC2A3, SOCS3, SRP9, SUN2, TMEM123, TMSB10, TMSB4X, TRABD2A, TUBA1A, TUBB, UBB, ZFP36, ZFP36L2, ZNF331
Column: mmc2.xlsx-Table_S4-Unnamed_1
Caption: upregulated in the most inflamed cells with 35 genes being shared among the clusters (**Table S4**)  Table S4. Genes upregulated in the most and least inflamed clusters, related to Figure 5

Genes (91): ANKRD28, ANXA1, ARL4C, BTG2, CCL4, CCL5, CD44, CD69, CD8B, CLK1, CREM, CSRNP1, CYCS, DDX5, DUSP1, EEF1A1, EIF1, EVI2A, FAM53C, FOS, FOSB, FTH1, GPR183, GZMA, GZMH, GZMK, H3-3B, HLA-B, HNRNPDL, HSP90AA1, ICOS, IDS, IER2, IFNG, IGLL5, IL32, JCHAIN, JUN, JUNB, JUND, KDM6B, KLF6, KLRB1, MCL1, METTL15, MYADM, MYC, NFKBID, NFKBIZ, NR4A1, NR4A2, PPDPF, PPP1R15A, PTGER4, PTMA, RASGEF1B, REL, RGCC, RORA, RPL28, RPL39, RPL41, RPLP1, RPLP2, RPS2, RPS24, RPS27, RPS28, RPS29, S100A4, S100A6, SDCBP, SERF2, SLC2A3, SPRY1, SRSF7, TAGAP, TMSB10, TMSB4X, TNF, TNFAIP3, TNFSF9, TSC22D3, TUBA1A, UBB, UBC, VAMP2, YPEL5, ZFP36, ZFP36L1, ZNF331
Column: mmc2.xlsx-Table_S4-Unnamed_2
Caption: upregulated in the most inflamed cells with 35 genes being shared among the clusters (**Table S4**)  Table S4. Genes upregulated in the most and least inflamed clusters, related to Figure 5

Genes (71): ARID5B, ATP5F1E, B2M, CARD16, CD3D, COX8A, CREM, CRIP1, CST7, CSTB, DNAJA1, DNAJB1, DYNLL1, EIF1, ELOB, FAU, FTH1, H3-3A, HLA-B, HSP90AA1, HSP90AB1, IGLL5, IL32, ISG15, LAIR2, MYL6, NOP10, POLR2L, POMP, PRDX1, PRDX2, PTMA, RPL10, RPL13, RPL13A, RPL23, RPL24, RPL27, RPL27A, RPL28, RPL36AL, RPL37, RPL37A, RPL39, RPL41, RPLP1, RPLP2, RPS12, RPS14, RPS15, RPS16, RPS18, RPS2, RPS20, RPS23, RPS24, RPS27, RPS28, RPS8, S100A4, S100A6, SAP18, SAT1, SELENOK, SOD1, SSR4, TMA7, TMSB10, TMSB4X, TNFRSF18, UBB
Column: mmc2.xlsx-Table_S4-Unnamed_3
Caption: upregulated in the most inflamed cells with 35 genes being shared among the clusters (**Table S4**)  Table S4. Genes upregulated in the most and least inflamed clusters, related to Figure 5

Genes (51): ANXA1, BCAS2, BTG2, CD69, CHMP1B, CLK1, CSRNP1, CYCS, DDX3X, DNAJA1, DUSP1, EIF1, FOS, FOSB, GPR183, H1-10, H3-3B, HNRNPH1, ICOS, IER2, JCHAIN, JUN, JUNB, JUND, KDM6B, KLF6, MCL1, MYADM, NR4A2, PNRC1, PPP1CB, PPP1R15A, PRMT9, PTGER4, RGCC, RPL23A, RPL30, RPL31, RPLP2, RPS20, RPS25, SLC2A3, SRSF3, SRSF7, TNFAIP3, TRA2A, TSC22D3, UBC, YPEL5, ZFP36, ZFP36L2
Column: mmc2.xlsx-Table_S4-Unnamed_4
Caption: upregulated in the most inflamed cells with 35 genes being shared among the clusters (**Table S4**)  Table S4. Genes upregulated in the most and least inflamed clusters, related to Figure 5

Paper: PMC10213874
